Paper: PMC3044677
Source: Rummagene, which extracts columns of genes from supplementary tables. Genes are given as human symbols even where the study used another organism, and not in the table's order.

Column: pgen.1001318.s005.xls-Sheet1-Unnamed_1
Caption: We resequenced 408 selected brain-expressed genes (**Table S1**)  Genes Resequenced.(0.05 MB XLS)  Click here for additional data file
Genes (404): KDM5C GRIN1 RPL10 PDE5A MAOA GRIPAP1 CAPN1 PRKAR2B PSMD10 LRRC7 PCDH11X GRIP1 WASF1 PDLIM4 TNR GRIK2 MARK3 BEX1 ADD2 YWHAZ IL1RAPL1 AGTR2 PGRMC1 SLC4A10 CACNA1F SEPTIN6 SRR SLIT2 RGS4 MAOB CTTN ARPC4 HOXB4 GRID2 SDCBP GRM7 CACNG2 MPP3 FGD4 MYO16 GRB2 HNRNPC CHD8 PACSIN1 BAIAP2 GRIN2A SHANK1 BEX3 FHIT DYNLT3 FAM171A1 GDA GPR50 APBA1 HS6ST2 IRAK1 HNRNPH2 BSN STAU1 RTN1 OXTR NLGN3 SYTL5 VEGFA BRS3 LYN MYO1B FMR1 CTNNA2 LRP8 FYN ERBB4 SRGAP3 CACNG7 RAB2A MAPK3 NSF LNPK KLHL24 SYNGAP1 MAP2K3 PQBP1 HPCA CALB2 KALRN CACNA1G DLGAP3 IL1RAPL2 DRP2 ARHGEF7 ADAM22 PRSS12 WNK3 SUPT16H AKAP9 RPS4X FTSJ1 HDAC6 ANK3 PTCHD1 GRM3 GSK3B BEX2 OPHN1 MAPK10 LRFN1 NOS1 GPSM2 NPTXR ARX PCDH19 BEX4 GABRG3 SHANK3 GRIK5 FBXL20 RBFOX1 GPRASP2 GRIK4 STAU2 TAMALIN ARHGEF6 CACNA1E AP1S2 ULK1 CLTC HOMER3 RASGRF1 GRIP2 PLXNB3 RPS6KA3 KIF5C OXT ADORA1 PLCG1 MIB2 CASK RAB3A SHANK2 EFNB3 GSN VDAC1 GIPC1 NLGN2 NCAM1 GABRQ STX1A PDE4B GRIN2C GRM5 PTN GRIA2 VAMP7 SLC1A6 GPD2 USP9X MAP1A CDK5 PPFIA3 CC2D1A CAMK2B CACNG3 NRXN1 GNAI1 KIF1A GAP43 KLHL17 DOC2A NPTX1 IQSEC2 CTNND2 NETO1 DLGAP4 GLRA2 GPRASP1 ATP6AP1 NSG1 GABBR2 GABRA3 DNM3 TANC1 SLC25A14 SLC25A5 ARHGEF11 PTPRF RALA P2RY4 DRD2 OGT GRIA3 RAB8A DBNL GLUD2 ABL2 PLXNA3 PRKCA TIAM1 DLGAP2 TIMP1 MAP2 SYT1 RAC1 MOG APLN CRMP1 SDK1 CXCR3 MSN CNTN4 CAMK2A PTPN5 ABI1 YWHAE SLC9A6 RAB40A NCS1 PPP3CA GIT1 PRKCB ANKS1B CNKSR2 DLG1 MAPT ITSN1 GRIN3A SLC1A1 GRIK1 LRRC4 KCND1 IDH3G NLGN1 PPP1R3F KCNE5 BCAP31 CACNG8 KIF5B RACK1 FGF13 DNM1 GPR34 SNAP25 APBA2 CLCN4 GRM2 GNAQ GRIA4 IGBP1 NETO2 SLITRK2 DLG4 ZNF81 RBM3 RAPGEF4 DUSP4 GPR173 GABRE TRPC5 ACSL4 CIT TSPAN7 ATP6AP2 SLC6A8 AKAP5 SLC25A12 LIN7A EPB41L1 AIFM1 CYTH3 PDZD4 GNAO1 ATP2B4 DCX GABRA5 YWHAH RAP2A ARC PRKG2 SLC1A2 PIK3CA LRFN2 MYO5B PRKACB SYNPO SLC38A5 GRIA1 ARHGEF9 LZTS1 DLG3 ABLIM1 NUMB PPP1CC CDK5R1 GRIN3B ATP1A1 KLC2 SPTAN1 CDKL5 MAGI2 GDI1 CTNNB1 STX1B SHROOM2 MARCKS MAP2K1 TMEM47 HOMER1 ARF3 NBEA GPM6B SLITRK4 PRKX ARHGAP32 AFF2 MYH10 WWC1 PPP2R1A GRIN2D DDX3X SDC3 GRIK3 PPFIA4 HCFC1 GRM4 INA ALDOC ARHGAP6 RPGRIP1 PAK3 SPTBN1 SH3KBP1 PTPRD MAP2K2 SLC7A3 CADPS2 MAPK1 HOXD4 SYP PLAT PCYT1B PPFIA2 KIF17 GRM8 RAB9B FRMPD4 DRD1 CACNA1D DPYSL2 CORO1A CACNG4 PICK1 SCTR PPP2CA STXBP1 SYNE1 RAB6A SYNGR1 BDNF CYFIP1 SIPA1L1 EPHB2 FGD1 EXOC4 ADGRL1 EXOC7 KIF2A RAB33A CHN1 SAT1 RPS6KA6 CSNK2A1 MAP1B PTPRM DBN1 PPFIA1 FUS GOPC PTK2B GABRB3 SRC PNCK CDH2 PPP3R1 DLG2 MCF2 NHERF2 VAMP2 SNX12 RAB39B THBS2 RHOA HOMER2 GRPR GRM1 GRIN2B VAMP1 DLGAP1 PLCB1 SYNJ1 TRO NPTX2 GPR101 ATP2B3 HTR2C SHARPIN
